Paper: PMC11404224
Gene lists read by software from the paper's tables and supplementary files (Rummagene). Names were converted to human gene symbols, whatever the organism studied; row order is not kept.

Column: mmc1.docx-8-Specificity
Genes (16): CCR5 CCR7 CD14 CD19 CD38 CD4 CD40LG CD8A CTLA4 CXCR5 HAVCR2 IL13 IL2 IL4 LAG3 NCAM1
